Paper: PMC8176293 (part 2 of 2)
Gene lists read by software from the paper's tables and supplementary files (Rummagene). Names were converted to human gene symbols, whatever the organism studied; row order is not kept.

Column: Data_Sheet_2.xlsx-Table_S5-Table_S5_List_of_DEGs_in_MBTPS2-OI_over_MBTPS2-IFAP_KFSD
Caption: (c.1286G>A; p.(Arg429His) and c.1523A>G; p.(Asn508Ser)) and four healthy controls were used for this study (**Supplementary Table 1**)  Click here for additional data file
Genes (1500): ERAP2, LSM1, RAMP2, ALDH7A1, EDEM3, ZC3H18, SLC25A3, OPHN1, ZBTB12, EPB41L3, PTMS, NDUFV3, LITAF, SAV1, KREMEN1, RGPD8, ST3GAL1, RELL1, WNT2, TIMM17A, RPS4Y1, SPR, DGCR2, UQCRB, DYNLL1, ZNF598, TRAPPC5, MRPS18C, CYP1A1, ZMIZ1, CACNA2D1, RSPO4, MED13L, COL5A1, CD36, BBS10, RPRM, CAMTA2, ERC1, PCDHGA7, ABHD17A, ZBTB48, PNKD, HIPK2, TCP11L2, LIMK1, TNRC18, C3, UPF1, B3GNT8, SARNP, PDE5A, MAFG, COQ10A, VDAC2, DYRK4, BTBD2, MMAB, HACL2, BSG, PCDHGA12, ARHGAP35, FZD7, TMEM240, PPP6R2, POLE4, PITPNM2, TANC1, NEFL, OTOGL, ATP5F1E, SLC4A7, TRAPPC6A, EEPD1, CHD6, C2CD3, FASTK, NCLN, PLSCR4, MAP3K10, NFIX, LMBRD2, GTPBP6, IRF4, CXCL6, TRIL, CEMIP2, PLTP, AHRR, MLKL, RAI1, SH3BGR, SSTR1, MYL3, GALNT2, ANAPC13, CD99, DDX54, NID1, GNB1L, SLC22A17, KLHL5, NDUFB2, HEBP2, EXT2, WDR24, TRMT1, ANGPTL4, SNX7, CACNA1G, SSBP1, NPHP4, AS3MT, DEPTOR, NTAN1, GCH1, STK17B, GTF2H5, SNRPG, ADAMTSL4, CDC16, PSMA5, CCZ1B, DPT, CYP7B1, PDLIM7, MET, PSMA2, ATG9A, RGS11, SDHB, NPRL3, RCAN3, CROCC, NR4A3, DCHS1, SLC4A2, SPECC1, G6PD, PTRH2, SMIM19, TMEM131, BLVRB, MYBBP1A, HMGN3, POMP, CYB5R2, RASSF2, ATP5MK, TLR5, PCCB, HSPBP1, PRR12, GDF10, NACAD, H1-0, MRPL45, RPAP1, WTIP, EBP, MAP4K3, EOGT, MDN1, NMNAT3, OXSM, NFKB2, SS18L2, KRT10, PLD5, HTT, DOCK2, MED16, LMO3, COMMD3-BMI1, KPRP, METTL5, IGF1, GRK2, NUCB1, ABCB8, ABL1, ITGB1BP1, PDIA3, COL5A2, AP3D1, BRPF3, LANCL3, ATP8B2, LIPM, MACIR, ARHGAP26, TMA7, PDCD1LG2, TIMM23, TIPARP, CUEDC1, XAB2, FNDC3B, MREG, ZGPAT, PCNX3, RPL36A, OSR1, PPP6R1, SELENOK, RPL7, ATP5PB, HERC4, ZNF574, EPN1, ZNF76, EIF3F, PDGFC, WHRN, IHO1, TSPYL5, ZBED6, PIGB, COL24A1, LRWD1, TOGARAM1, FLYWCH2, AKAP11, LRRK2, EPDR1, SUMO1, LRATD1, SERPINB2, NELFB, PLAG1, STEAP1B, RAB39B, MED24, MRPL27, PTOV1, VASN, SDF4, KLF17, ZNF512B, TBC1D10A, SNRNP35, PLD3, BRAT1, SLC25A25, TBX18, SIM2, TRIM28, CLCN7, SOD3, RNF7, GFRA1, DCAF15, PLPP3, CFDP1, TOM1L1, PIK3C2A, THOC7, NDUFAF6, RPL39, CNTNAP1, CYP1B1, IGSF10, COMMD3, SLC25A6, SIX4, PPP1R16A, ATP5MC1, FZD2, IFNAR2, ZFPL1, SYNPO2, CWF19L1, CDK10, ARSK, SYPL2, LLGL1, HS6ST1, HSP90B1, MRPL51, GTF2A2, TRIR, GPAA1, UAP1, ADCK5, OR1J2, PHTF2, FAIM2, BMF, MICOS10, APOL1, LYPD6, TSLIG1, LRP3, PBDC1, KCNS2, OCLN, STX8, C19orf47, LDHA, RPS28, PTER, SIPA1, COL6A2, GSTM5, TTC19, SPNS1, ZNF316, TBC1D3B, SYNGAP1, ZNF33B, XAGE2, ZC3H3, MIEN1, PIEZO2, PPIL3, SMIM26, NUMA1, COL5A3, MYL6, DMWD, TAOK2, CLIC1, SIVA1, LYRM7, PCDHGA3, HOXB7, TUSC1, AP5Z1, CRYAB, PTPRS, NEURL4, AKT2, SPEG, PKD1, EHMT1, SERPINE2, RTRAF, HYAL2, SEMA4C, JAGN1, BOD1L1, MED15, PRKCZ, UPP1, MBD3, ALDH5A1, CELSR2, RARA, NDUFAB1, FAM174C, ATP9B, ARHGEF1, C1orf50, HOXC11, SLC39A13, SNRPE, FADS1, DNAJC7, GRIK2, MIB2, PWP2, VEGFA, MAP1S, ZNF777, LAPTM4B, EEF2, CRYBG3, ANAPC11, CSTB, CCDC106, PSMC1, MARCKS, ATP5F1C, FKBP11, RAPGEF6, NPR3, RPS27L, PIGZ, TBCD, TICAM1, TRIM21, TBC1D3E, SZT2, ISG15, CXCL8, GTF3A, DKK3, BST1, PCIF1, SNX8, ATRX, BEND5, IGF2BP1, MED12L, GSTM1, MGST2, CRISPLD2, ZFYVE28, COX6C, SRCAP, GLRX5, LRRFIP2, COPG2, RIPOR3, PCDHGB2, NENF, CBX1, ANGPTL1, SCAF1, DEPDC7, PRRX2, THOP1, AKNA, GLCCI1, LRBA, GGT5, RAVER1, RNF113A, TLX2, TLCD4, CHRM3, DDN, ABCA1, MRPL11, NEDD8, RP9, VXN, RPL35A, WFS1, TMEM37, NDUFB1, S100A4, ATP5F1D, EIF4E2, JUND, ZEB1, SMCHD1, DNAJC15, MXD4, PYURF, FBXO25, ARL3, C1orf159, PLEC, BACE2, SFI1, TELO2, TCEA3, ABHD8, HCN2, MRPS28, ARHGAP25, EBF2, FLYWCH1, CHRFAM7A, TXNL1, MYL12A, MROH1, NID2, F2R, CLIP2, RNASEH2B, SIX1, LRFN4, NQO1, BANF1, HGS, POLD1, NDUFA1, ATP6V0E1, ADAM12, OLFM2, RYR2, BCAR1, HINT1, CALM1, PGAP6, CHMP4A, OLA1, RPP38, TNXB, LRP6, ATP5PD, SHARPIN, SESN2, MDGA1, MKNK2, TNFAIP6, ARNT2, DMPK, CD200, QSOX1, CALR, PNMA8A, SNAPC2, ACVR2A, JMJD7-PLA2G4B, PPIA, ITGA10, UXT, SLC6A9, DPP7, RBX1, TTC1, RHOT2, PITPNM1, DAGLA, CCNH, FAT2, TOP3B, PEDS1-UBE2V1, POLR2E, TAF10, SECTM1, ST6GAL1, ZNF703, ELN, SCRIB, SEMA6D, RASSF8, ATXN2L, UGP2, SETD1A, MEDAG, SYMPK, DMD, PAPPA, MYO9B, PTS, CPS1, TMEM126A, SLX4, FGF13, CFB, ALDH16A1, RGMA, HYI, ITGAE, NYAP1, HIPK3, PLEKHM1, PLEKHA4, ZNF469, COL3A1, SESN3, USP20, MIER2, PRX, CPNE7, UBL5, FDFT1, DHX58, PRDX1, FAT4, ASH1L, SP9, ATP5MJ, NPIPB15, DMXL1, ATP1B3, SPINK6, IK, GPR35, ARHGEF18, GOLGA8R, FBP1, MRPS24, OSBPL8, IL16, BLTP1, MED31, SH3GL1, RPL32, KLHL11, JUNB, FUNDC2, ABCA2, MTCH2, CFH, BOC, NFAT5, HLA-A, MGRN1, NDUFB10, CLUH, TMEM259, NELFA, RRAS, PRUNE2, ALDH9A1, KRABD1, HSF1, DGAT2, NUDT5, COPZ2, ITGA6, NDUFAF8, RPS13, MTCL3, CASP6, LRP4, BLOC1S1, IER2, TMSB4X, SAP30, ALDH1L2, CAPN15, AP1B1, SREBF1, SLFN5, H6PD, ANKRD11, ICAM5, MPG, OAF, PFN1, FAM193B, PNPLA2, NCOA7, BSCL2, GALNTL6, NTAQ1, CLTRN, MAP3K7CL, PGS1, ZDHHC12, PABPN1, IL6ST, CYTL1, SCFD2, KCNA4, GLIS1, UQCRQ, TXNRD1, CSK, ATRNL1, CUL7, PPT1, RPS25, PEX16, KRT9, DVL1, SNAPIN, MPZ, INTS1, MME, TMED1, PRKCE, RPS24, NCKAP5L, ANGPTL2, TVP23C-CDRT4, ADI1, MICU3, HVCN1, OR2W3, FMC1-LUC7L2, GTF3C1, ROR1, PRDX4, F8A3, TRAPPC3, CTSL, PLEKHM3, DGKD, LOC102724159, COX7B, ACAD11, GTF2F2, TRAF7, HOXB2, CGB7, TOMM6, VDAC3, KAT6B, DLX2, CDC26, SNCAIP, TAF6, SLC25A14, ARMC6, SMYD2, RABEP2, MBD2, EDC4, PCDHGB4, LEPR, ZCCHC24, ATP5MC3, ZDHHC8, GDF6, CLTA, FIP1L1, NPC2, ZBTB17, FZD6, COPRS, PIM2, NCOR2, SLC25A22, C17orf75, PPP1R37, DKK1, FKBP3, MAPK8IP3, RHOJ, PDLIM1, CORO1B, TRIM58, MARCHF1, SPHK2, UNC93B1, PTPRN2, SH2B1, ST6GALNAC4, RABL6, TMTC3, OPCML, CCDC124, RPTOR, BAIAP2L1, AGRN, SMAD9, NDUFA11, COL16A1, ABCD1, ALDH1B1, MAGOH, SLC25A4, SERPINC1, FAAP100, ENY2, ZNF646, LTBP4, PYCR3, EXOSC7, NAPRT, CDO1, MRPS17, LATS1, CDH13, RRP36, TMEM94, MAN2C1, PSMG2, KDM6B, NDUFB7, KMT2D, GAD1, ARPC4-TTLL3, USP40, USP53, IL1B, ZZEF1, MLST8, MCTS1, USP45, PLXNB2, ATM, CPEB2, KIFC3, MINDY2, PLXNA1, ARFGAP1, CORO2B, RILPL2, CDON, KARS1, PON2, MMP14, PLK2, PET100, SLIRP, IGF2BP3, SCUBE3, BNIP3, GPR137, RGL1, EML1, PPIL2, EFEMP2, DLX1, HACD1, SNX18, MSMO1, COXFA4L2, TLN1, TAGLN2, RBIS, POR, CABIN1, FAM156A, SPCS1, CORIN, COLGALT2, PFDN5, RPL9, SDC3, GTF2E2, MAPKBP1, ZNF662, CCDC57, LYSMD2, SNRPD2, PRRC2A, IGF2, CETN2, RSPH10B, PDGFRL, MANF, IFT22, NPAS1, LONP1, MRPS21, MRPL16, MYL12B, AIG1, CXCL5, MRPS33, FOXL2, IMP3, HDAC10, PIGQ, CTU2, TBL3, ZNF410, SSR2, NCOA2, RBM43, TBC1D8B, BEND4, FXYD6, FRRS1, HSD17B6, CXCL3, TUBGCP6, FRG1, MFAP3, NFE2L1, DISC1, NRIP1, ZNF804A, MARK2, SEC61G, BBLN, UFL1, RBPMS2, ZNF600, GRID1, TCF12, RPS26, HSD3B7, KHDRBS3, FYCO1, LIFR, CTHRC1, MAF, SBNO2, PLAGL1, POPDC1, RPL23, NETO1, ZNF408, SYNE3, RPL37A, GNA11, MSC, DHRS4L2, THSD1, PDLIM4, GAA, PFDN6, PTGIR, MICALL2, DIP2B, AARD, OSGIN1, GPSM1, SF3A2, DHRS7, PHRF1, FBXL14, DPCD, RPS27A, COL1A1, BHLHE22, NMRK1, MTFMT, NDUFB9, HSPG2, NEK1, INPP4B, PIN4, CADM3, ABHD2, ECHDC2, DHX30, GLTP, GPS1, CYGB, LOC102724594, FASN, PTPN13, ST7L, ALDH1A3, CACNA1C, LRP5, PPARD, F2RL2, RPL34, FDPS, AP2A1, SEZ6L2, CHAC1, PSMB8, TBC1D3L, CHPF, MED12, MSX2, HOXB9, ELFN2, LENG8, TMOD2, CFAP410, YARS2, PTGS2, RNF130, NR1H2, ARHGAP22, AAMDC, ANKRD33B, BCL2L2-PABPN1, SAYSD1, SLC39A3, PPCS, SPRY1, CCDC85B, TMEM222, GOT2, MRPL46, LTA4H, COX5A, DBI, ERBB3, TMEM184B, RFX1, INHBA, SAMHD1, ANAPC16, INO80B, CAD, DDX49, HLA-DOB, FAM13A, FBXL6, NDOR1, ANAPC2, C14orf119, COXFA4, SBF1, FCHO2, GULP1, CNTNAP3B, SPG21, MPDZ, TMEM161A, INSIG1, HPSE, APBB1IP, IFT140, BRF1, FAM234A, KLHL2, TP53I13, KDM4B, SPDL1, ANG, PEX14, RBM44, MAFK, S100A10, MAPK12, MRPL4, NDUFS3, BDP1, PEBP1, MGST3, GNG5, DUSP23, HIVEP1, COX6B1, EIF3CL, LDHC, NPIPB5, SRD5A3, HSPB1, JOSD2, SBSN, COPE, ZNF407, CSNK1G2, DIP2A, COMMD1, SHC3, KHSRP, NME3, PLPP7, KATNIP, NDUFA12, LRRC14, FAM3A, RPL39L, DPP9, WDR90, ALG12, RPL22, RPL24, DHX38, BCL9L, NRG1, CAV1, PTK2B, SNRPA1, ZNF490, FRMD3, CEBPD, ZNF468, RPL23A, ADARB1, NNMT, CHPF2, TDRD7, WIZ, SVBP, TOP3A, IL18, BTAF1, SEM1, E4F1, PDPK1, CACNA1A, DMTN, PPP1R12C, VSTM5, POLR2H, KLC2, ATP6V1G3, NUDT2, NDUFS5, SECISBP2L, XPA, SMOX, CDC14B, UFD1, ANO8, NTPCR, SLC50A1, NUBP2, CXCL2, POSTN, IGF2R, MAP3K12, CIC, CMC1, CNTN4, COX16, OXCT2, GSTO1, ERCC2, CHCHD4, PLGLB2, RANGAP1, PXDN, ERN1, ZC3HAV1L, MINK1, NEFH, RPL22L1, COX14, SHTN1, NDUFA8, ALPL, PPA1, SPEN, CHN1, CUX1, SCCPDH, ARSA, STRN4, MORN2, SNAP25, PCDHGA4, SLC12A6, EEF1AKMT1, NPTX1, CFAP298, RNASET2, RPL30, ITGB3, NUDT4B, RAB6B, RTEL1, RPL36AL, CYRIA, RAC1, MDFIC, ZBTB47, MAD1L1, PARP8, MAN1C1, HOXC10, CCDC186, HSPE1, MRC2, EXOSC5, INCENP, SLC52A2, ZNF142, GIPC2, TBCA, UQCRFS1, STK32B, JMJD8, PRSS51, C3orf62, PLEKHM2, NDUFAF1, LIF, GAR1, CRIPT, GRIN2D, KMT2B, QTRT1, ZNF446, MRPS6, CORO2A, HOXB8, ANKS3, PSMD6, SLC39A10, C19orf25, UBE2F, KLKB1, ATP8B3, FBLN2, PALLD, ARPC3, AKAP12, HOXB5, INTS5, CFHR1, CRTC1, ZNF556, PIEZO1, BRK1, PDZD11, SERPINB1, PTCH1, SAMD5, FLNA, RAB32, UNG, FAM180A, TRAF1, CLMB, VPS9D1, THBS4, PIDD1, HSBP1L1, DECR1, ZNF608, AVEN, D2HGDH, RBM46, CCL11, DNALI1, HSPA1A, RGN, WWC1, KATNB1, NME2, ATP5PF, PARK7, NOP10, TCEAL3, FARSA, LDB1, ERCC5, CYBRD1, MRPL13, VASH2, TMEM71, KDM5C, NIBAN2, NDUFS4, SAMD4B, IRX2, MECOM, ICAM1, RUSC2, ZC3H12C, RAB5IF, ADAMTS2, IAH1, COL6A1, CHD1L, LAPTM5, PTRHD1, PLBD1, CCBE1, APBA3, SIN3B, EMILIN1, RNH1, NPAS2, NAMPT, COL4A5, ADAMTS3, GSTT2B, PEX11A, CPSF1, BOP1, SEC16A, DOT1L, NRCAM, NHS, ECI1, GRAMD1A, TUBB3, CDRT4, BTF3, TTPA, EVC, FKBP8, FLNC, MRPL20, MED25, FSCN1, SUPT4H1, MCRIP1, TYK2, SCYL1, CMTM3, TBC1D3D, SHKBP1, GTF3C6, CPM, DNMT1, AKR1C3, CD55, AVPI1, SVEP1, LPAR1, SNRPB2, MAP1A, CARD19, DHX37, SLC38A1, KAT6A, KAZALD1, PRR5L, PDC, FADS2, TSPAN18, NECTIN2, AK4, MIF, ZFAND3, CTSZ, MYSM1, PTPN18, SLC38A10, ATF3, LUZP2, HSPA13, NDUFB11, FUNDC1, C12orf57, MGST1, H2BC12, ANXA3, CEP164, CACTIN, FAXC, INTS11, GSTM3, DNER, CWC15, ACOT12, LSM3, LZTR1, KCP, FNDC3A, CNN1, ATAD3A, VMP1, PFKL, CHST15, NUCB2, TRMT10C, TRRAP, DPY30, ABCB1, CHLSN, CMC2, MRPL33, EPB41L5, TWSG1, OSBPL5, NBDY, MALSU1, TBKBP1, RHBDD3, SPCS3, RECK, UFC1, COMMD6, EVI5L, ATN1, ADAMTS14, KIRREL1, FUCA2, REV3L, VDAC1, SLITRK4, PTGR3, DENND4C, ZBTB41, ATP5MF, CHTF18, RWDD1, GABARAPL1, ABCA8, TMEM129, RBM42, GBGT1, N4BP2, CHPT1, GLIS2, RNF126, PALM2AKAP2, SOD1, CASTOR1, ZNF282, ZC2HC1A, NACC1, RPL21, CD63, SLC9A1, ADGRB2, ARHGAP1, CPED1, ZNF213, NDST1, MYH15, HERC2, JMJD4, RIN3, LRRC8D, TCF21, TMEM175, LCMT1, WNT5B, TMEM258, TSSC4, TSC2, IQCJ-SCHIP1, TEAD1, COL6A3, EHD1, SFTPD, PARP10, PPP2R2B, DOCK6, GBF1, HSPB8, RPS29, KMT2E, CCDC68, MTARC2, PRSS23, PSMA4, SPPL2B, LAMTOR5, TPCN1, ZSWIM8, EZR, MAMDC4, FRAS1, TCEAL4, AGTRAP, SEPTIN4, FUCA1, DGKZ, POLR2A, THUMPD2, OCIAD2, SRRM2, DYNLT2B, ATP13A1, C1GALT1C1, FMN1, VIM, NDUFS7, STOML1, FHIP2B, ZNF358, BTN3A2, CZIB, SNED1, SPSB3, SELENOW, MMP17, LRP1, EMB, KRT14, SLC35F1, NOTCH2NLA, ME3, RUSF1, NSDHL, PET117, SLC12A9, JUP, ADAMTS12, MSANTD7, GATD3, PDGFD, SLC38A2, BTBD9, PREX1, DLG5, UCHL3, MATN2, RHOA, GALNT17, RBM34, FAM20A, CISD1, COX7A2, CIAO3, STK11IP, EMC9, MRPL48, SLC40A1, THRA, LHX9, ANXA2, FZR1, ERF, COX7C, ATAD3B, AP1AR, SLIT3, TMEM134, LACC1, CCDC32, VWCE, C1orf115, CARD10, EP300, COMMD7, YJU2B, SPOCD1, KDM1B, PTPRN, TECPR2, PCDHB8, PCDHGB5, SMIM20, S100A13, SPATA4, NSA2, MTRES1, CKLF, PSKH1, PRDX6, ACADS, GABARAP, SGCG, CDH11, ITGA8, IPO4, MAP1B, KLHL17, SSNA1, XPNPEP2, REXO1, BCCIP, CSF1, PMEPA1, C1QTNF6, MSRB2, SKP1, TUBA4A, SLC9A8, ANXA1, ZNF32, C1QTNF1, TSPAN4

Column: Data_Sheet_2.xlsx-Table_S5-Unnamed_1
Caption: (c.1286G>A; p.(Arg429His) and c.1523A>G; p.(Asn508Ser)) and four healthy controls were used for this study (**Supplementary Table 1**)  Click here for additional data file
Genes (1502): PBDC1, RAPGEF6, IGSF10, SERPINC1, RBM43, SLC35F1, FZD2, RPL36A, HSD3B7, SEC61G, DCHS1, MT-ND3, DHRS7, SIN3B, PNMA8A, NPIPB15, INSIG1, C1QTNF1, RYR2, STX8, TBC1D3D, RBPMS2, MALSU1, NFIX, DDN, PTOV1, MXD4, EBF2, TRIR, SPNS1, SIX1, TMEM222, OR1J2, C1orf159, CLIP2, PLPP3, RFX1, TOGARAM1, SLC4A7, ST3GAL1, CORO2A, COL6A1, SLC12A9, CEMIP2, ARHGAP35, PLK2, IPO4, LITAF, DOCK6, SNED1, PEBP1, SPHK2, SHTN1, FDFT1, CAPN15, ZNF574, CMTM3, FADS2, GLCCI1, SLC6A9, WTIP, RPL36AL, NID2, SMIM26, MPG, NRCAM, PLBD1, C3, MEDAG, IGF1, DGAT2, DISC1, MT-CO2, CGB7, SVBP, GTF3C1, CPSF1, CTSL, UQCRFS1, NIBAN2, DPP7, BAIAP2L1, GPAA1, CFDP1, SECTM1, SNRPA1, SLIT3, ICAM5, CYTL1, PPIL3, POLE4, ATAD3B, PRDX6, TMEM129, UCHL3, PLSCR4, NDUFS4, JMJD4, COPG2, NELFB, TSC2, AKAP11, NQO1, TSPAN4, MRC2, NDOR1, LRRC14, FKBP3, N4BP2, CASTOR1, MED31, RARA, KLC2, HSD17B6, OSBPL8, SMAD9, LMBRD2, SMYD2, BEND4, MRPS33, PCDHGB2, SPR, DKK1, HIPK2, JUNB, RASSF2, HGS, CHRM3, COL6A3, ARHGEF18, FKBP11, TRIM28, NSA2, NID1, MICU3, SMIM20, HS6ST1, THBS4, NEURL4, EIF3F, EEF1AKMT1, MICOS10, FAT2, LDB1, KLKB1, TUBA4A, CELSR2, PNKD, SLC39A10, MAPKBP1, UNG, DBI, PRUNE2, TDRD7, BOP1, YARS2, CFH, SYMPK, CD99, MIER2, KDM6B, E4F1, CLTA, HTT, HINT1, ALDH16A1, ZNF282, GSTM3, CHD6, QTRT1, EBP, ABHD2, TIPARP, NUDT2, TMA7, GTF3A, MAPK8IP3, DIP2B, SLC52A2, MAN1C1, PMEPA1, RNASET2, KDM5C, ZBTB17, SPOCD1, COMMD3, CMC2, NECTIN2, MBD3, INO80B, CAV1, SPRY1, TNRC18, DHX58, DHRS4L2, DMPK, LAPTM4B, PSMC1, LIMK1, SPG21, LLGL1, FBXO25, FAM193B, BNIP3, NR4A3, CCL11, FARSA, SNRNP35, ARPC4-TTLL3, KAZALD1, NDUFB10, PPA1, MRPS6, EHD1, IL1B, JMJD7-PLA2G4B, IFT140, RABEP2, NUMA1, COXFA4, TRIM58, DDX54, FAM3A, OLFM2, WWC1, CPEB2, BBLN, OPHN1, STK32B, C1GALT1C1, G6PD, TOP3A, NME3, ARSK, GBF1, RAB5IF, ZNF556, MED24, AP3D1, TCP11L2, FAM180A, PSMA4, CCNH, HSPA13, OXCT2, RGPD8, NUDT5, COL5A1, MARCKS, NCKAP5L, SSTR1, ALPL, KATNB1, SAV1, POLR2A, C19orf47, ZNF33B, NCLN, C14orf119, HSPB1, CZIB, SLC38A10, MT-ND4L, PLEKHM1, NDUFV3, KMT2D, TBX18, CPM, PLPP7, KLHL2, LACC1, S100A4, ZNF804A, FUCA2, TBC1D3L, CNTNAP1, LRBA, PCDHGB5, EPB41L3, SNX18, MYH15, GATD3, TOM1L1, YJU2B, JUND, HOXB2, CABIN1, CNTNAP3B, LRP6, COPE, INHBA, CACTIN, RTEL1, PDLIM4, PET100, LTA4H, RTRAF, CD36, RBIS, XAB2, VXN, RPL30, INTS1, ZZEF1, ATP5MF, IGF2, SEC16A, CSF1, SLC39A13, CASP6, EP300, IL16, DNER, VASH2, TRAF1, BDP1, H1-0, HYAL2, ZNF646, TAOK2, COL5A2, FAAP100, RHOA, MTFMT, TRRAP, KLHL5, ZBTB41, FBP1, SRD5A3, RPL23A, PARP10, CCDC106, SMOX, ABCD1, DNAJC7, ANKS3, ANAPC16, TNFAIP6, IGF2BP3, MTARC2, PITPNM2, NPAS1, PPCS, TAF10, LOC102724594, ZGPAT, DNALI1, SCYL1, KLHL17, TMED1, CFAP410, INTS5, PEX14, INTS11, BACE2, ALG12, TPCN1, MKNK2, ATP5MK, ZNF142, KCP, NMRK1, CYP7B1, NFKB2, ZEB1, CYGB, ANGPTL2, APOL1, SH3BGR, SELENOW, DHX37, FBXL14, HLA-DOB, ZFYVE28, RUSC2, OSGIN1, ALDH1A3, BLOC1S1, SCUBE3, GDF10, LRP3, SUPT4H1, CDH13, COL16A1, LEPR, EMC9, MCTS1, EML1, IHO1, CEP164, F2R, HEBP2, ANXA3, CRIPT, THRA, NTPCR, RPS27A, SNAPIN, GSTM5, SSNA1, SLC40A1, KMT2E, ATP5PB, VSTM5, ATF3, NDST1, PIN4, TYK2, NRIP1, MRPL13, SPEG, MSMO1, NDUFS5, EXT2, SNAPC2, BSG, MAFK, EFEMP2, GNA11, RAB6B, MRPS17, SMIM19, PGAP6, PEDS1-UBE2V1, SAMD5, ARHGAP1, PLAGL1, ZC3H18, GBGT1, CKLF, ATP1B3, CDC26, S100A10, CPS1, CCZ1B, MED16, ZNF316, FAIM2, RPL37A, ARFGAP1, ZDHHC12, MANF, CORO1B, SCFD2, EMB, GGT5, TMEM175, NPTX1, CUX1, ISG15, ANXA2, CLTRN, MED25, IER2, SELENOK, MYL12A, NDUFAF1, SNRPB2, SHARPIN, COMMD1, COX7C, HERC2, CACNA1A, SLC12A6, COX7A2, RAVER1, MAF, CALM1, TUBB3, SDHB, LIFR, PDGFD, BCL9L, PRX, RIN3, GRIN2D, DYNLL1, ERCC5, INPP4B, SSR2, PTRH2, FMC1-LUC7L2, EZR, ERAP2, DYNLT2B, FNDC3A, ST6GALNAC4, SCCPDH, ALDH1B1, KHSRP, TAF6, MRPL4, RPS29, FGF13, ARSA, ZNF469, MGRN1, IK, IRF4, RPL34, NDUFB2, CHPF, CAMTA2, NEK1, TNXB, AP1B1, ABCA2, GSTO1, ATXN2L, SLC38A2, HOXB5, ERCC2, SESN2, AVEN, NEFL, ANGPTL4, TMEM94, DMXL1, PHRF1, GALNT2, CHN1, REV3L, DPP9, ARPC3, EXOSC7, NUCB1, PIDD1, DMWD, DMTN, ABCA1, CHAC1, PHTF2, SLC38A1, F2RL2, FLYWCH1, NACAD, SOD3, CHPT1, CFHR1, PCDHGA3, PLEC, PRRC2A, RPL7, TIMM17A, KPRP, SHKBP1, H6PD, ADAM12, NCOR2, SOD1, COXFA4L2, PITPNM1, TRAPPC5, NDUFAB1, PTCH1, EOGT, C17orf75, FAT4, MINDY2, PTK2B, PPIA, ME3, FAM174C, F8A1, RILPL2, NME2, DOCK2, PDLIM7, RPS27L, SLC9A8, BRK1, CUEDC1, LRRK2, TMEM134, ELFN2, LIF, SLC4A2, CCDC57, ABHD17A, SEZ6L2, TMEM126A, TOMM6, PREX1, ZMIZ1, ADI1, AP1AR, MRPL27, FRG1, DPCD, PPARD, CHD1L, FAM20A, NDUFB7, ZNF703, ARMC6, FZD7, PRRX2, CXCL3, NPIPB5, FAM234A, ABL1, TVP23C-CDRT4, ATRX, ABCB1, ZBTB47, NDUFB11, CXCL5, EMILIN1, POLR2E, MARK2, MAGOH, GPSM1, MET, ANXA1, UQCRB, TCF21, GDF6, MAP3K7CL, BCCIP, MMAB, TCEAL3, ATP5MC1, STK17B, AIG1, BCAR1, GALNT17, ZNF600, MT-ATP6, DPY30, PRSS23, NPAS2, BBS10, SYNGAP1, ALDH7A1, RPRM, ELN, TEAD1, DPT, GNB1L, ATP5F1E, ALDH9A1, MINK1, CRYBG3, HOXC10, PDIA3, ATRNL1, GTF2E2, APBB1IP, KREMEN1, SPECC1, CACNA2D1, TBCA, CLCN7, RABL6, RWDD1, CORIN, PLAG1, HACL2, ATP8B2, HSPA1A, TCEAL4, SRCAP, MSC, NFE2L1, TMEM240, NDUFS3, RNH1, GLRX5, FNDC3B, ECI1, MYL3, MLST8, POLD1, VDAC1, FKBP8, SLC50A1, ATN1, AVPI1, DHX38, TRAF7, DKK3, MGST3, UBE2F, EPN1, HLA-A, WDR90, KRT10, BOC, ZNF468, CRYAB, PLD5, ATM, ZBTB12, PGS1, AP5Z1, MED13L, PPP6R2, HIVEP1, SMCHD1, DAGLA, PFDN6, ZNF777, TLN1, HPSE, HSPG2, KLF17, SIX4, TP53I13, RPS24, UNC93B1, FLNC, RNASEH2B, JMJD8, GNG5, CSK, PAPPA, HSBP1L1, SP9, RPS13, PDE5A, PLTP, NBDY, OLA1, MTCH2, PRKCE, PCDHGA4, PRR12, BRF1, ZC3HAV1L, DEPTOR, NUDT4B, RPL32, TRIM21, TBC1D10A, RNF126, PIM2, DNAJC15, IQCJ-SCHIP1, CD200, MAP4K3, MRPL48, RPL24, ZDHHC8, ZFAND3, FYCO1, PTPRN2, CYB5R2, NELFA, ERBB3, MFAP3, ITGA10, SPEN, COMMD3-BMI1, ZBED6, STRN4, CDON, ATP13A1, CYP1A1, JUP, CFAP298, MPDZ, CCDC186, SPSB3, TLR5, AAMDC, NHS, SNX8, ABCB8, PDCD1LG2, HOXB7, MRPL16, IFNAR2, RHOT2, ATP5F1C, GSTT2B, SLFN5, PPP1R37, RIPOR3, HCN2, GTF2F2, CYP1B1, C3orf62, MTCL3, SUMO1, FLYWCH2, TLX2, GAR1, ARHGAP22, UFC1, ZC3H3, FZR1, MAN2C1, XAGE2, TRIL, MRPL20, CXCL6, MDFIC, SERPINE2, KDM4B, C19orf25, ANO8, F8A3, ANG, COX16, TOP3B, BLTP1, RPTOR, MAP1B, SBSN, SNRPE, PTMS, UPF1, CHPF2, THOC7, ASH1L, VEGFA, ZNF407, MAP3K10, FAM13A, PCCB, HOXC11, PYCR3, NCOA2, HVCN1, PIGB, CADM3, PPT1, CIC, LRRC8D, PARP8, MAFG, REXO1, SLC9A1, CD55, ZC3H12C, SEMA4C, PTGS2, RPL22, EIF4E2, MTRES1, PIGZ, RPL9, TMEM184B, CCDC32, PIK3C2A, LRATD1, SKP1, PCNX3, GRAMD1A, MRPL51, TTC19, CBX1, RPS28, GALNTL6, OSBPL5, CARD19, COX6C, PXDN, MPZ, CORO2B, CETN2, LDHA, SLC25A4, FUNDC2, SRRM2, CHRFAM7A, CYRIA, TELO2, TSPYL5, MCRIP1, NTAQ1, ZNF76, WFS1, EDC4, DCAF15, RBM46, GLIS1, TMOD2, DEPDC7, MRPS28, EHMT1, TCF12, ARHGEF1, MRPS18C, UGP2, SIVA1, SLC25A3, BEND5, SAP30, TBCD, FAM156A, MATN2, NDUFB1, FRRS1, C12orf57, MACIR, PTS, THUMPD2, MAP1S, FADS1, CDC16, TMEM258, ARL3, ST6GAL1, TLCD4, PRR5L, PARK7, NTAN1, FLNA, ARHGAP26, IMP3, ATAD3A, RPS26, SLC25A22, POMP, MDN1, TTC1, SNX7, FZD6, BTBD9, LAMTOR5, DLG5, MRPL11, RELL1, ACOT12, ITGA6, HSP90B1, ADAMTS14, SBF1, SNRPD2, SNRPG, SPDL1, FBXL6, PSKH1, VMP1, ZNF608, MECOM, CHMP4A, RAMP2, SCAF1, IGF2BP1, MAP3K12, ZNF32, ATP5MJ, MAMDC4, MATR3, MREG, GAA, ADCK5, ATP6V0E1, CROCC, ITGA8, PTPN13, NUBP2, CDC14B, EVI5L, MYL12B, ACADS, KLHL11, ERC1, CSTB, MYL6, RRAS, LRP5, EIF3CL, FMN1, EPDR1, VDAC2, GSTM1, FRMD3, ATP5MC3, GFRA1, RPS4Y1, WHRN, JOSD2, MLKL, CTSZ, AHRR, ATP5PD, PRSS51, TSPAN18, BCL2L2-PABPN1, CTHRC1, TSLIG1, NDUFA12, GULP1, GPR35, TRAPPC6A, KDM1B, PLEKHM2, AKNA, SYPL2, MGST1, NDUFB9, CALR, LYPD6, SREBF1, LRP1, MYSM1, BMF, QSOX1, CWC15, AGRN, ANAPC11, NYAP1, GTF3C6, TMEM131, COQ10A, PEX11A, NDUFAF8, B3GNT8, PSMB8, KAT6B, ERF, PDC, LAPTM5, SLC22A17, NDUFA11, PDLIM1, PIEZO2, PCDHGB4, OCLN, RHOJ, ZNF446, RPL35A, SAMD4B, AKR1C3, IFT22, TWSG1, LRRFIP2, LTBP4, PLXNB2, ST7L, ROR1, BSCL2, MSX2, HSPE1, BTAF1, CLMB, CHTF18, PSMA5, IRX2, SEM1, ZNF490, RGN, COPRS, CDRT4, MAD1L1, COX7B, ANKRD33B, ICAM1, TBC1D3B, DNMT1, NFAT5, C1orf115, RBM44, KIRREL1, CISD1, CCDC124, CCDC85B, HIPK3, UFD1, KATNIP, GRK2, TMEM259, NOP10, PKD1, BHLHE22, CRISPLD2, ZNF358, PDGFRL, HOXB9, SPINK6, CWF19L1, PRDX1, TMTC3, RGS11, GCH1, TUBGCP6, PNPLA2, RPL39L, ADAMTS2, POR, SETD1A, CDO1, PTPRN, RGMA, GTF2A2, ZNF410, GRID1, ZBTB48, MICALL2, NDUFS7, LANCL3, TXNL1, CNTN4, CHST15, FUNDC1, BTBD2, TIMM23, MYO9B, ITGB3, PSMD6, EXOSC5, TXNRD1, RASSF8, MORN2, STOML1, SLC25A25, GABARAPL1, KAT6A, SAYSD1, MED12L, ZC2HC1A, RBX1, TUSC1, LYSMD2, ALDH5A1, SLC39A3, ITGB1BP1, SNAP25, SPCS1, CUL7, GTF2H5, SEMA6D, CAD, SPCS3, DUSP23, COX6B1, COMMD7, TMEM71, HMGN3, PSMA2, ATP5F1D, SYNPO2, CACNA1G, PALLD, LATS1, METTL5, PLD3, NMNAT3, DGKZ, AGTRAP, NAMPT, EEF2, PLEKHM3, TECPR2, OTOGL, TRMT1, MRPS24, ZNF408, NENF, GLIS2, PRDX4, FCHO2, LPAR1, BTF3, GAD1, RPS25, KCNA4, RNF7, BOD1L1, RPP38, DENND4C, PPIL2, COL3A1, HYI, S100A13, MBD2, GRIK2, GLTP, MRPS21, USP40, LHX9, HDAC10, TBL3, TMSB4X, RGL1, RPL22L1, LRWD1, RAC1, SSBP1, EVC, PFDN5, TTPA, ABHD8, MDGA1, SFTPD, TMEM161A, PFKL, PTGIR, SPPL2B, POSTN, LCMT1, SERPINB1, PCDHGA12, STK11IP, UAP1, AARD, PRKCZ, MSRB2, HERC4, GOT2, RUSF1, RAB32, ACVR2A, CLIC1, ANAPC13, AS3MT, PCDHB8, NUCB2, GPR137, MMP14, NEDD8, DECR1, KCNS2, PLEKHA4, OCIAD2, COL1A1, PFN1, COL24A1, UFL1, ANAPC2, KIFC3, NDUFA8, PTRHD1, PPP6R1, SS18L2, PALM2AKAP2, VASN, FBLN2, CXCL8, USP53, SLC25A14, DHX30, CTU2, SDC3, MYBBP1A, CDK10, BTN3A2, MGST2, LONP1, CIAO3, IGF2R, LZTR1, COMMD6, FRAS1, LIPM, SHC3, MME, CRTC1, DGKD, OPCML, PIGQ, TBKBP1, POLR2H, PET117, AP2A1, COL6A2, RBM42, UXT, SARNP, PTER, LSM3, ATP9B, SDF4, TBC1D3E, SZT2, CLUH, CDH11, FAXC, WNT2, CYBRD1, RNF130, VDAC3, ATG9A, UQCRQ, LRP4, RHBDD3, NDUFAF6, COPZ2, RPL39, COX5A, TRMT10C, SPATA4, ARNT2, TRAPPC3, PABPN1, BRAT1, CCBE1, PTPN18, FUCA1, NRG1, FHIP2B, PDZD11, FDPS, VWCE, ADAMTS3, RPAP1, UBL5, RSPH10B, SERPINB2, KARS1, CFB, CACNA1C, TAGLN2, C1QTNF6, D2HGDH, SAMHD1, SVEP1, CEBPD, LUZP2, PPP1R16A, FIP1L1, RNF113A, ZNF512B, XPA, ZNF662, GABARAP, MARCHF1, ADAMTS12, DIP2A, COL5A3, WNT5B, KRT14, PIEZO1, ACAD11, WDR24, H2BC12, SGCG, RRP36, SH2B1, GIPC2, CMC1, ADAMTSL4, PLGLB2, ANGPTL1, STEAP1B, HACD1, NNMT, RCAN3, JAGN1, CPNE7, CHCHD4, TMEM37, PLXNA1, PCIF1, KMT2B, EEPD1, ATP6V1G3, ARHGAP25, LYRM7, USP20, FASN, BLVRB, BRPF3, OXSM, VIM, HSPB8, RANGAP1, OAF, MMP17, ENY2, MIB2, FXYD6, ECHDC2, IAH1, DGCR2, KRT9, PCDHGA7, RP9, NETO1, DOT1L, MED15, C2CD3, RBM34, ZFPL1, RPL23, GOLGA8R, LMO3, CARD10, MROH1, MRPL33, SH3GL1, SFI1, PDPK1, AK4, SIM2, PTGR3, FASTK, ATP5PF, NR1H2, MIF, ALDH1L2, TSSC4, NPR3, APBA3, VPS9D1, PSMG2, CCDC68, SLC25A6, EPB41L5, TANC1, SESN3, OSR1, USP45, ITGAE, SF3A2, SBNO2, RSPO4, PON2, HOXB8, SCRIB, CNN1, DLX2, SYNE3, ZNF213, NPHP4, EDEM3, CPED1, ERN1, AKAP12, XPNPEP2, SNCAIP, MRPL45, DMD, NDUFA1, PWP2, NCOA7, NPC2, PEX16, ADGRB2, NAPRT, TBC1D8B, LRFN4, KRABD1, COX14, PPP1R12C, BANF1, THOP1, PDGFC, WIZ, DDX49, CSNK1G2, C1orf50, INCENP, RAB39B, IL6ST, HSPBP1, SLX4, OR2W3, FSCN1, ZCCHC24, HSF1, TICAM1, IL18, SLIRP, NEFH, NSDHL, GTPBP6, POPDC1, CXCL2, ADARB1, PPP2R2B, DYRK4, ABCA8, LENG8, GPS1, UPP1, LDHC, MRPL46, NACC1, LSM1, SIPA1, TCEA3, DLX1, ANKRD11, COLGALT2, RAI1, MIEN1, MAPK12, RPL21, PYURF, KHDRBS3, MED12, CD63, ZSWIM8, AKT2, BST1, FOXL2, ATP8B3, RECK, SLITRK4, ZNF598, THSD1, DVL1, MAP1A, CHLSN, NPRL3, SECISBP2L, PTPRS, COL4A5

Column: Data_Sheet_2.xlsx-Table_S6-Table_S6_Overlapping_DEGs_in_MBTPS2-OI_and_MBTPS2-IFAP_KFSD_versus_controls
Caption: (c.1286G>A; p.(Arg429His) and c.1523A>G; p.(Asn508Ser)) and four healthy controls were used for this study (**Supplementary Table 1**)  Click here for additional data file
Genes (187): KIF17, CXCL1, MYO10, SORT1, JADE1, CFAP300, UBL4B, TBX15, MLF1, MYZAP, MOCOS, KCNJ15, LIPC, MMP24, SSX2IP, NINJ1, PROS1, GALNT6, COL18A1, GALNT18, PLXNA4, GRPR, PLEKHN1, MMP15, TWIST2, TFAP2A, FRMD4A, KRT81, SH2D4A, ACP5, KCNN2, PMP22, FRY, ITM2A, PLAUR, PRKCZ, NFYB, SHOX, IGFBP3, MYEF2, CASP7, EXTL1, FAT3, ARLN, BTG1, DEF6, TM4SF20, AGRN, TDRD9, NET1, DHCR7, PALMD, INMT, LRMDA, MICAL2, STAT4, DCN, PTPRF, EBI3, CFB, LAMC2, ASB5, SLC2A12, CAP2, MT1E, COL13A1, TRHDE, SLC8A1, PLXNA2, L1CAM, EDNRB, DNASE1L1, MKX, G0S2, FGF12, KRT18, SLC38A11, NFE2L3, TBX4, JUP, SCARB1, SEMA3B, TGFA, KRT33B, AKAP6, FLT1, MT1F, RGS4, SLC46A1, TRAPPC3L, STMN3, PSG3, CARD9, PSG11, PDE7A, REEP2, KCNA4, STEAP1, PSG4, SCN3A, MCAM, UCP2, C1orf226, P2RX5, COBLL1, SSTR1, MBP, TAFA2, SEZ6L2, GPM6A, INPP5A, SIPA1L3, LRRC32, ITGA3, H2AJ, C1S, MAGEB17, ZNF365, DCLK2, ALDH1A1, CELF2, FGD6, CLEC11A, DLK2, EPHA2, GCNT1, SCN5A, PNRC1, TBX2, COL4A1, DOCK10, PRICKLE2, GAL, C10orf67, VSTM4, C2, KCNK15, DYNLT5, IL17RE, SYNGR2, AMZ1, SLC17A9, GTF2H2, NXPH3, UCN2, GPC1, ABLIM1, CREB5, LNX1, COL4A2, CHST3, INPP5J, STXBP2, SLC30A4, LY6K, ADRA2A, RTKN2, LOC389831, P3H3, AR, ARHGEF35, TMEM132D, TGFBR3, CCN5, PLEKHG4B, TAFA5, PPFIA4, GJA5, PRAG1, AGPAT4, HSPA2, MGAM, FAM110B, LRIG3, BTN2A2, INSIG2, DOCK5, SERINC2, DAP, STRA6, TBC1D2, CSF2RA, STARD5, PCYT2, SLC4A8, CELSR1, DRD1

Column: Data_Sheet_2.xlsx-Table_S6-Unnamed_1
Caption: (c.1286G>A; p.(Arg429His) and c.1523A>G; p.(Asn508Ser)) and four healthy controls were used for this study (**Supplementary Table 1**)  Click here for additional data file
Genes (186): ZNF365, GPM6A, CELF2, PCYT2, ADRA2A, AGRN, CASP7, MGAM, AMZ1, TAFA2, COL4A1, TFAP2A, L1CAM, AKAP6, SLC38A11, SSTR1, FRMD4A, MBP, TAFA5, PRICKLE2, SLC46A1, ITGA3, LY6K, HSPA2, G0S2, PPFIA4, INPP5J, AR, FAM110B, COBLL1, CLEC11A, PDE7A, GAL, SSX2IP, MMP15, PTPRF, NET1, STAT4, STARD5, JADE1, TBX2, FLT1, KCNN2, ABLIM1, DAP, CAP2, INSIG2, P3H3, TM4SF20, NINJ1, EDNRB, STRA6, KRT33B, DCN, MYZAP, TWIST2, CREB5, MCAM, COL18A1, C10orf67, TGFA, SIPA1L3, UCP2, BTN2A2, DYNLT5, DOCK10, ARHGEF35, UCN2, DCLK2, PRAG1, ITM2A, TBC1D2, PLEKHN1, COL13A1, CELSR1, SLC30A4, EBI3, STMN3, P2RX5, KCNK15, CARD9, BTG1, MLF1, ACP5, LRIG3, DHCR7, PLXNA2, MICAL2, SERINC2, SLC2A12, TBX4, KCNA4, PSG3, PSG11, LAMC2, SCARB1, RTKN2, PLXNA4, PLAUR, LIPC, ARLN, PRKCZ, SHOX, RGS4, CFB, VSTM4, PMP22, LRRC32, GRPR, MYO10, DNASE1L1, SEMA3B, FRY, ASB5, SLC4A8, REEP2, KRT18, C2, KRT81, DOCK5, GCNT1, SH2D4A, MYEF2, MAGEB17, FAT3, ALDH1A1, TRHDE, IGFBP3, C1orf226, H2AJ, MMP24, CCN5, MOCOS, PLEKHG4B, TGFBR3, DRD1, NFE2L3, MT1F, GPC1, SEZ6L2, NXPH3, FGF12, SCN5A, SLC17A9, JUP, FGD6, EPHA2, DEF6, TRAPPC3L, IL17RE, PALMD, DLK2, EXTL1, GALNT18, KCNJ15, NFYB, SCN3A, CFAP300, CSF2RA, GJA5, MKX, TDRD9, INMT, LNX1, SYNGR2, STEAP1, UBL4B, GTF2H2, AGPAT4, PSG4, PROS1, C1S, INPP5A, COL4A2, STXBP2, PNRC1, CXCL1, KIF17, CHST3, MT1E, TBX15, SLC8A1, SORT1, LRMDA, GALNT6, TMEM132D
